Source: Rummagene, which extracts columns of genes from supplementary tables. Genes are given as human symbols even where the study used another organism, and not in the table's order.

Genes (24): HS3ST1, IKBKB, GPD2, DLG1, EPHB1, HTR1E, DAAM1, SCN7A, BCAT1, SLC17A6, GALNT5, NT5C1B, PLOD2, HDAC9, DNAH5, BDH1, GRIA3, DYNC2H1, PDE6A, BMP4, ICOS, SLC34A2, PDGFD, ANAPC4
Column: Table_11.xls-Table_S11-Unnamed_3

Paper: PMC12150802
